Paper: PMC8252845 (part 6 of 57)
Gene lists read by software from the paper's tables and supplementary files (Rummagene). Names were converted to human gene symbols, whatever the organism studied; row order is not kept.

Column: mmc5.xlsx-TotalGO-Unnamed_26
Caption: Multimedia component 5
Genes (943): EGR2, ANXA2, UBE2C, NPTX1, FOXA1, ILK, BAP1, MTOR, LRP6, SNAP25, JUND, ARL2, MYD88, PKN2, PODXL, IRF5, TAF9B, SREBF1, UBQLN1, MRE11, CCNT2, ARID2, CACNB2, SOX6, SATB1, TAB2, SLC2A1, BIRC5, NAIP, ULK1, COL5A3, BMP1, STK4, MAP2K7, DIMT1, FSCN1, POLE3, DKK3, POR, TAB3, TRAK1, CDC34, PSMD9, PIK3R3, LPL, CLOCK, NF1, MMP15, EIF2S1, CLU, PRKD1, ACKR3, RASGRP1, RAB11FIP1, NCSTN, ANAPC1, ARIH2, ROBO1, E2F1, RASA1, PRMT5, PAPPA, TWIST1, RAB23, ZEB2, HTR1B, CSF1R, SIRT2, MAP3K7, CYP2C8, KLHL20, PTPN14, NOS3, BMP2, BDNF, PKD2, TGIF1, BMPR2, TCF7L1, PHLPP2, COL1A1, ITPR1, ITGA9, TLR7, CORO1A, KDR, SMAD1, RAB13, DDR1, SCARB1, CCL1, CDH5, ZIC3, ZFP36, PRKCZ, TNFSF13, SFPQ, SLIT3, ILF2, HIPK1, FASLG, GATA6, FOXQ1, PAK2, TRAF3, SET, CCN1, IL17A, RAB1B, NAMPT, GADD45A, AKT2, NAA10, TSG101, PTP4A1, NCAN, STAT6, CTNND1, NSD3, ZAP70, RHO, VIM, CCND2, BRCA2, BASP1, RARB, DNMT3A, RORA, TGFB2, TBXT, KLF15, LIMK1, CXCR4, RAPGEF2, POU4F2, HOXD8, IRAK1, SPP1, TRIM71, MEN1, SERPINB9, LGALS1, TCL1A, ADCY9, RXRA, TFRC, CACNB3, BMPR1A, DERL1, AXIN2, FOXC1, RGS2, ACTG1, SDC4, PTK2B, ETS1, ATF4, TBK1, PDGFRA, ITCH, GLI3, SLC2A4, PLS1, APP, CDC25A, AXL, MPL, COL4A2, HRAS, DVL1, ATG4A, TBX21, APOA5, PPIF, PTCH1, RAB5A, ACTB, RCOR1, EPHA2, BAX, PSMA3, TYMS, SMAD3, SKI, CDK4, BTG2, LEFTY1, SH2B1, FXN, INPP5A, GNAI1, ATXN1, PIK3CD, USP18, FBXW7, CDK6, HMGB2, TGFBR3, BTRC, TICAM1, PRKAR1A, PRDM1, MED13, ID2, SP1, RICTOR, IGF1R, VEGFA, DLL1, MALT1, TRAF7, ACSL1, TAB1, NCOR2, HMGCR, PLXNC1, SMO, USP14, HDAC1, AGO2, HMGXB4, CYP19A1, TNFSF11, CYLD, ATAD2, MSH6, BCL2L10, RPTOR, PTPN11, BACH1, CCN2, GFRA3, FKBP1B, CAMK2G, CBX7, PTPRO, PHLPP1, CCND1, MAP2K1, FOXE1, ERN1, GSTP1, OTUB1, XPA, RET, HIPK3, PATZ1, SKP2, CDK1, MAPK1, RUNX2, AGO4, IKBKB, ALCAM, LGALS9, TNFSF10, MAPK13, CPD, E2F5, PPP2R1B, GRIA2, SYT1, RRAS, NR1I2, ARID3A, MMP9, MEOX2, POSTN, TAGLN2, ERBIN, STK11, DUSP1, NOTCH3, KLF2, APOC3, SH3GL2, NOD2, LASP1, ACLY, XIAP, CDKN2B, PRKCE, STOML2, MECP2, IRS1, FBN2, GATA3, MTA1, AURKB, IRS2, NOTCH1, PDE4B, UCP2, TTK, RASAL2, RHOB, JUN, FOXP3, TRAF4, TIAM1, SYK, PPP2R5E, NCAM1, TP63, SLC31A1, SECISBP2, TGFB3, MTDH, CASP8, EP300, NOTCH2, TNF, GLUL, LRRC59, WNT3A, MYLK, TGFBR1, CXCL2, SLC1A2, NASP, UHRF1, ACVR1C, GMNN, FADD, MEF2A, FGF8, FANCA, CARD11, TMEM64, KIDINS220, DMD, TLR2, MYBL1, DRD1, CYBB, SAPCD2, CIT, GRB2, HNRNPA1, HNRNPD, SMC1A, SRSF1, SMURF1, HOXA10, CCL2, SLC11A2, PGRMC1, P2RX5, OLFM4, JAK1, HMGB1, CHGA, PTEN, EZH2, STUB1, TOPORS, CBL, MMP14, GJA1, CPEB4, MAP3K5, CNR1, EEF1A2, NRAS, TIA1, TET2, TCF21, GNG13, TJP1, PLAUR, SMAD4, PARD6A, CXCL10, YWHAG, SERPINI1, FZD7, IL13, CLDN1, ERCC2, TNFRSF10B, HOXB8, MAPK8, PPM1A, KREMEN2, MYCN, MAPK9, CLTC, UBE2N, OXTR, HIF1A, PIKFYVE, RHOC, MMP11, NDST1, ENG, PTPN2, DTL, EED, NCOA1, GPD1L, TFPI, YES1, RAP1B, SDC1, NUMB, ARF4, RDH10, SOX4, RCAN1, ASF1B, ATM, CREB1, CTCF, CTHRC1, G6PC1, IL12A, NFKBIA, PPP1CC, VPS35L, BCL2L1, TRAF6, UBA7, CISH, ADCY6, NKD1, TIMP2, DOCK7, SOD1, NBN, PROP1, GPNMB, NFIA, CXCL8, RAD50, STX1A, FGA, STAT1, CYP7A1, BRD7, NR5A2, SMAD7, CASP3, VAMP2, KRAS, ANG, LIF, PRKCD, HDAC2, ADAM10, HELLS, IQGAP1, APOB, LAMC1, HPGD, SERPINE1, NR1H4, SRF, IFNAR1, PRKCB, VMP1, ECM1, PDGFRB, BTG1, MAPK3, JARID2, MAPK7, SPI1, RUNX3, WNT1, WASF3, BCAR1, APOE, PGR, RB1, LEF1, SPRED1, SLC6A3, RAB24, TGFB1, DPYSL2, RAC1, MAP3K1, PRKAB1, ATG12, SOX7, CD24, LLGL1, MAZ, ACTR2, ESR1, BMF, TGFBR2, ACVR1, MAPK14, IGF2BP1, RNASEL, PA2G4, PIAS1, VAC14, HBP1, XBP1, PKNOX1, BIRC7, BCL6, BIK, CARD10, USP13, FGFR3, SHC1, BID, LOXL2, YY1, RELA, CD151, GOLT1B, MUC1, PAX6, HSPA1B, RBBP8, CCR6, BCL11A, ERBB2, IL18, DAPK2, EI24, STC2, OTUD7B, DOCK5, TXN2, TXNIP, PROX1, CCNE1, PON1, BMP6, NID1, MDM2, CSF1, RAN, STAT5B, NR1H3, RYR3, S100A9, ITGA5, JAG1, RAB10, MLEC, MAF, RAD21, PRPS1, REST, SUFU, HOXB7, RBBP4, STAT5A, APC, ATF3, MMP2, PIK3CG, CASR, SMAD5, GPC3, PLK1, MAP3K10, MZF1, FGF2, CDC42, BMPR1B, FGFR1, E2F3, ARPC5, MTHFR, MYLIP, IL6, IGFBP5, APAF1, FOXM1, BMP7, RORC, MAP4K3, CD40, PTGS2, AGO1, LDLR, KCNH2, TLR4, CCNB1, LAMTOR5, TRADD, SUZ12, ATG7, SOCS2, MXD1, POLD1, GNAI2, PIK3CA, TAF10, PRDX3, EIF4E, PKD1, CPT1A, MFN2, PER1, CAB39, NR3C1, CD44, GABARAPL1, S100B, AKT3, NRP2, KDM2B, SPHK1, HES1, KIF23, MGMT, PDIA3, NOX4, JAK2, CXCL5, EGF, EPAS1, CCNA1, SGPL1, CUL5, PRKAA1, PDLIM7, TP53BP2, FCGR2B, ELF5, TFAP2A, CEBPB, SNAI2, VEGFC, FGF7, FOS, SPAG9, MET, TP53INP1, ATF6, MYH2, FEN1, MYB, CEACAM6, TP53, IFNB1, PSMD10, CXCL12, CAPNS1, USF2, FRZB, MYC, FOXO1, ARHGEF19, ANK2, HECW2, KIT, LIN28A, LRP1, SDCBP, PLAT, MMP16, PLAU, MYH9, CADM1, WNT7A, HMOX1, TACSTD2, IRF7, ICAM1, GLI1, ARPC3, FMR1, AKT1, VAV3, TNFAIP1, RAF1, PTGER4, VDAC1, ZFPM2, ID1, FAS, PTK2, NTRK2, SNAI1, PSIP1, POMC, EHD2, HDAC4, RUNX1, BRCA1, CDKN1B, PTPN1, FZD5, FOXO4, PTPRD, CYP2J2, FLOT1, MSMO1, HTR2C, YAP1, ROCK1, KDM5B, TF, PKIA, GAPDH, PSME3, TRIB3, CD274, IGF2BP2, ABCA1, CDK2, TAF5L, RAD51, SLC6A4, ERBB4, YWHAZ, FGFR2, PDGFA, SH3PXD2A, SOCS1, OSBPL6, STAT3, LGR4, NFKB1, COMMD1, CCNT1, IRF1, MEF2C, AMOT, SPRY4, MTA2, PLXNB1, LEFTY2, SFRP1, MCM3, PIK3R1, TNFSF13B, TP73, HSPA8, NANOG, DKK1, CAPRIN1, IGF2, TLR3, DAB2, COL5A1, RAB27A, FOXN3, HMGA2, PPARG, DOCK1, SIRT1, ELMO2, PBRM1, FGG, EIF4G1, E2F2, FLOT2, ATG5, CTNNB1, EGLN1, DNAJC27, TERT, ITGA6, FZD6, CD226, TCF3, TET1, ANK3, FGB, PRDX1, CD93, S100A8, GRB10, TPM1, NR3C2, RBFOX2, SFRP2, SRC, PLOD3, AMFR, MDM4, PRKACB, SMARCC1, CERS2, NTN4, NEFL, PIK3CB, METTL3, ARID1A, ST3GAL1, KPNA4, DLL4, MYADM, HOXA7, CCL5, PDGFB, WNT4, IFNG, TGFA, KAT2B, ABL1, HNRNPU, CHUK, LTF, MAP4K4, PPP2R2A, CSNK1A1, AR, NPNT, TIMP1, REV1, TNK2, BNIP3L, PEA15, KDM6B, CBX4, COX18, BBC3, PCNA, SMAD2, RNF2, CXCR2, TNIP2, PPIB, S1PR1, CHEK1, ERCC8, SNCA, INPP5F, BCL2L2, SPARC, ZFYVE9, PRKDC, COL1A2, PBX1, IL1B, NFATC3, FOSL1, MSH2, SIRT6, EDN1, HDAC6, PAK1, MAP3K8, ROS1, IL6R, MEF2D, FUT8, PPARGC1A, DKK2, TRAF2, RBP2, DYRK2, PIK3C2B, CCL20, IGF1, TNKS2, NKX3-1, ABL2, RPS6KB1, CDKN1A, SOX9, FOXO3, CDH1, NR4A2, IRF4, TACC3, RAP2A, SOCS3, PDCD4, PIK3R2, CRKL, WEE1, RBL2, GRSF1, ALK, ATG9A, MECOM, CDH2, PADI2, GSK3B, NR2E1, NTRK3, TNFRSF12A, ACSL4, CAMK2D, PALS1, CTNNBIP1, RBL1, RTN4, MT-CO2, RHOA, SYCP1, MBD2, JPH2, XRCC2, ACVR1B, FBXO31, CEMIP, RAB12, JCHAIN, CYP8B1, CDC7, EGFR, EEF2K, PAX8, SNX6, CCL22, SALL4, ITGB1, EYA1, SIRT7, LOX, P4HB, TIMP3, JADE1, SAMHD1, THBS1, ZBTB4, CAV1, PCK1, CACNA1C, JUNB, PPARA, IL4, H2AX, TWF1, CCNA2, NODAL, BCL2, BCL2L11, MAP3K14, KCNN4, ARHGAP26, BCL10, INPP5D, ANXA1, VCAN, MYO10, SRGAP2, TNFAIP3, VPS4B, AGTR1

Column: mmc5.xlsx-TotalGO-Unnamed_27
Caption: Multimedia component 5
Genes (956): BGLAP, SOX2, HDGF, CTNNBIP1, UGT2B17, BMF, RCAN1, ALPK2, ITGB3, CD93, POLD1, COL5A3, DVL1, ICOSLG, COMMD1, FSCN1, RRAS, MMP2, PROP1, IGFBP2, MLEC, SETD2, PDGFB, FGFR3, GATA6, KPNA4, PAX8, HES1, CCN2, HSPA4, CD1C, BTG2, GJA1, JUN, WNT1, HOXA10, SERPINE1, MAP2K3, NCAN, HDAC4, ESR1, RASA1, CCNA2, STAT6, SKI, ANK3, KDM6B, ADRB1, CXCL5, PTPN2, AKT3, E2F3, RAB27A, DKK3, HMGB1, BDNF, TERT, POR, SYCP1, RDX, POU2F1, AXIN2, PRKCD, PRKAR1A, ARID4B, ADCY6, FOXC1, PTPN9, SEMA4D, ACLY, YWHAG, EP300, DNMT1, SUFU, FOS, SMARCD1, RAB1B, IL1B, OXTR, IGF1, FMR1, HOXA5, SCO2, CDKN1C, DYRK1A, TGFBR1, NOTCH1, ASF1B, SRF, VAC14, RAB23, HSPA1B, BCL9, DNM1L, SYT1, NODAL, PTK2, LDLR, PRDM1, MAPK8, TBXT, HNRNPK, ABL1, ID1, RAP2A, MSH6, DAPK2, ITGA5, KIDINS220, CDK16, ATF4, RUNX2, IRF1, TLR7, FOXP3, MRGPRF, GABARAPL1, PPIF, WNT3A, ECM1, IL6, RNF2, SOX4, KIF23, PTHLH, BACH1, PCGF2, BMPR2, PLAT, SLC34A2, PIM1, STUB1, CD274, TDG, SH3GL2, CLDN18, NAMPT, BECN1, CAV1, NLRC5, HMOX1, IFNB1, POU4F2, CPEB4, FMOD, PEA15, STOML2, ITCH, TACC1, CCND2, WEE1, TSG101, OLFM4, HECW2, TGFB1, PHF14, IQGAP1, HOXA7, SOCS6, SOD3, SRGAP2, SELE, TWIST1, JMY, NID1, DLC1, FGA, LGALS9, KSR1, NASP, LEFTY1, SPP1, SIRT7, ILF3, MEF2D, NR5A2, TGFB3, TNFSF11, E2F1, ETS2, COL1A1, TRAK1, USP13, IL13, NOS3, CSNK1A1, CCR1, PIK3CA, MYB, JCHAIN, ST3GAL1, SNCA, INPP5D, JARID2, TRIB3, DRD1, VDAC1, WNT7A, REL, ARHGDIB, NFKBIB, DUSP10, NANOG, SDC1, BRCA1, MAPK1, NKX3-1, SMAD7, SRC, TNF, IRAK1, CXCL12, BCL11A, CDC25A, MEN1, FZD5, ACTG1, CDKN2B, RAB1A, CDKN2C, CAPN6, CUL5, LOX, CCNE2, SLC1A2, CPEB2, TP53INP1, TRAF4, PKNOX1, MECP2, KCNN4, CYP2C19, CXCR2, KREMEN2, ETS1, KDM5B, MALT1, MMP11, TIAM1, GNAI3, PDGFA, GATA3, MDM4, CARHSP1, ENG, MBD2, TP53, CXCR4, RAD50, LRP1, HSF2, ABL2, PDLIM5, ACVR1C, EZH2, HSPG2, PIK3R1, TAF10, ZBTB11, H2AX, EEF2K, KCMF1, DHFR, CCL20, CA2, UBQLN1, KLB, THBS1, DLL1, NFKB1, CTBP1, CXCL10, TLR2, MDM2, DNMT3B, BCL2, HNF4A, CCNA1, FOXO3, PSME3, TAB1, GNAI2, PODXL, PKN2, MORC3, BMP7, ACKR3, TNIP2, ERCC2, MZF1, SSX2IP, IFIT2, CD226, DDAH1, SMAD1, SNX6, PROS1, RHEB, DOCK4, PSAP, INTS6, CDH1, KLF4, MAP3K5, AHR, PDIA3, MAP3K9, BCL6, MYADM, ILK, TRIM71, PADI2, NPC1, CDKN1A, TF, SMAD3, LLGL1, MMP7, KLF2, IL33R, DUSP1, NCOR2, TYMS, ATG7, HAS2, CD44, ACVR1, SLIT3, RHOA, EGFR, CDC42, HIF3A, SGPP2, IFI27, YOD1, CLDN1, ANXA2, SOD2, ERBB4, BCL2L1, MAP3K8, WNK1, NDST1, PAK2, NR3C1, HK2, MARCKS, LIN7C, RASSF1, CCNL1, SIRT6, NR1I2, ZAP70, GPD1, MAP2K1, DMAC2L, FBN1, CHGA, WNT10A, ANK2, CARM1, CLOCK, SLC6A3, INSIG1, PER1, EEF1A2, ING5, MLH1, TGM2, APOE, NCOR1, SMARCA4, NOD2, TUSC2, PPM1A, SOD1, IFITM5, FGFRL1, ELMO2, RORA, IL18, SMAD2, ONECUT2, PSMD10, LEF1, APOC3, AGO1, SFRP4, AGO2, LDHA, PPARGC1A, HRAS, CASP7, TICAM1, FGB, RHOC, CISH, UBR5, TCF3, BUB1, SIX2, STK11, COL1A2, STAT5B, TNFRSF10B, SMURF1, CENPF, PPP1R13B, ERBB3, IRS1, SREBF1, PRKCE, SATB1, CACNB3, DLL4, SEL1L, CD68, BMI1, NRAS, RBL2, YY1, UBE2I, INPP5J, CHUK, LIMK1, ATM, DNMT3A, YBX1, CAMK2D, TIMP3, DAPK1, RORC, RBBP4, PRKG1, TRIM11, MFN2, QKI, PRKCZ, IKBKB, COL5A1, RB1, MGMT, STAT1, HOXC13, PMEPA1, SPHK1, PROX1, CPD, CXCL8, HPGD, NF1, SDC4, RRAS2, STAT3, MYC, ABCB11, CSF1R, EIF2S1, TWF1, SOCS4, PCBP1, SKP2, RGS2, PAK4, TAF5L, ARIH2, COL3A1, FGF2, ADAR, RAC1, ESR2, MAP3K10, EPHA2, PICALM, FZD6, JAK1, MAPK3, NTN4, TP73, ELF5, IFNG, LEFTY2, RET, DHX40, SHANK2, RAB5A, RHO, HUWE1, CASR, CYP7B1, SHC1, MMP3, IGF2BP2, KDM2B, USF2, CLCN3, TGFBR2, VAV3, FXN, GRIA2, USP14, IGF2, VSNL1, PLK1, POSTN, KLK6, RAB15, CDK1, SCARB1, SMAD4, EDN1, NTRK2, DMD, NFATC3, NEDD9, HMGXB4, TNK2, TXN2, VHL, SLC6A4, MXD1, PTK2B, SOX6, CYLD, BTRC, WASF3, G6PC1, MT-CO2, JAG1, PRKDC, SYK, JAK3, PTCH1, CYP2C8, CCL1, UHRF1, PRKAB1, ERCC8, VAMP2, ADAM10, NAIP, KCNH1, SNX19, ARID1A, HOXA1, FKBP1B, PIK3CB, NR1H4, FCGR2B, PKD1, SLC7A5, NSD3, TP63, PTPRO, CBL, MMP16, MCM2, TIMP2, PPARA, GSK3B, TNFAIP1, CASP3, SFRP2, TFAP2A, HMGCR, DEFB4B, PCK1, LGR4, MASTL, SALL4, CCNF, FRZB, PAX6, CALCR, AMOT, PIK3C2A, TGFB2, FGG, NR1H3, PIK3R3, MTPN, NCKAP1, SPI1, CASP8, FBXW7, RAB14, ACSL4, RXRA, RPTOR, ITGA11, TNKS2, PDGFRA, SNAI2, PPP1R10, SLC5A5, APC, FBN2, BAX, PDE4B, MITF, VPS18, TAGLN2, PIK3CD, EXOSC2, CTNNB1, NR2E1, APOB, MTDH, ERBB2, FAS, AXL, DAB2, ATG4C, COL4A1, PCBP2, MAPK7, YES1, DDIT4, HNRNPA1, DICER1, TERF1, CCL22, NR0B1, SOX9, ING4, CD24, EGF, KDM3A, FAF1, NPTX1, SIVA1, CD40, S100A9, PTP4A1, BMPR1B, HIF1A, FEN1, IL4, EHD2, AR, RPS6KB1, SOCS3, CDK2, MECOM, MAPK13, CDC34, GRB2, FGF7, GAPDH, ZEB2, YAP1, SIRT2, NMI, VIM, DAXX, AKT1, RAD52, PLOD3, CORO1A, CKAP5, IL10, CTHRC1, TGIF1, RELA, UBE2C, TRIM68, ROBO1, XBP1, TBPL1, S100B, TCF21, TRAF6, DOCK7, FADD, JADE1, PTPN11, CRKL, NR4A2, IRS2, FGFR1, VMP1, UBE2N, NOX4, MEF2C, ADCY9, DERL1, SOX7, CREB1, FZD7, KLF11, PIAS1, TAF9B, CD151, ARPC3, MMP24, BCL2L2, EYA1, LRP6, BMPR1A, ANAPC1, OTUB1, MTA1, BMP2, CDK6, PPP2R1B, HDAC1, PRKAA1, E2F2, TFRC, P2RX5, VCL, PDGFRB, MTOR, CXCL2, PRKACB, PSMD9, UPF2, FOXM1, LIN28A, CEBPB, BCL10, CAB39, GLI3, SLC26A3, GNG13, BRCA2, CDK4, MET, FASN, MUC1, XRCC5, FGFR2, SAMHD1, BIK, SAPCD2, ANG, ERN1, TIMP1, SPRY1, PDCD4, SMAD5, HOXB8, TGFA, TACSTD2, PCNA, CSF1, KAT2B, LGALS1, ATR, BMP6, MMP14, PPARG, KLF13, IL11, CCNT1, SDCBP, MAP3K7, APP, LOXL2, DEFB1, GNA13, WNT4, SLC11A2, MEF2A, CCNE1, PRKCB, ALCAM, IGF1R, GPNMB, SUZ12, TOMM20, TFPI, PTPRD, AKT2, CCN1, RASSF2, KDR, FLOT1, RASGRP1, MAZ, STX1A, GLUL, SGPL1, STK4, PAK1, E2F5, NFKBIA, PHLPP1, BRMS1, ARF4, MAPK9, SMARCC1, METTL3, SFRP1, CAMK2G, MYH9, DOCK5, SMC1A, HDAC6, IRF4, PRKD1, IRF5, HMGB2, XIAP, MAFB, RUNX1, CHEK1, MEIS1, NTRK3, MIF, GIT1, TBK1, PTPN1, SMO, REST, PPP1CC, YWHAZ, DPYSL2, SP1, GLI1, PLXNB1, BIRC5, VLDLR, CARD11, MAD2L1, GCM1, CPEB1, MCL1, FOXO4, ITPR1, DGUOK, CCL2, VEGFA, CADM1, S100A8, TFEB, ID2, NR4A3, RPS6KA4, CEMIP2, REG4, TNFRSF12A, AMFR, RICTOR, LHCGR, EGR2, DIRAS3, TGFBR3, CBX7, CACNA1C, BCL2L11, CDKN1B, JUNB, GFRA3, BMP1, VPS4B, LAMP1, JAK2, MAGI2, PRDX3, REV1, CDKN2A, SPARC, KIT, RTN4, CREB5, TRAF2, ICAM1, UCP2, RPS7, MAP4K3, DNAJB11, ITGB1, N4BP1, HBP1, TMEM64, IGF2BP1, HNRNPD, FASTK, TNFSF10, TNFAIP3, AIP, SIAH1, IL12A, SNAI1, JAZF1, CCNB1, PKD2, CBLB, CYP7A1, TNFSF13B, TRIM24, PLAUR, BTK, RAF1, PIK3CG, LRRFIP1, CCDC88A, HOXB5, SOCS2, CDC7, S1PR1, TTK, IL12RB2, CEACAM6, PITX1, VEGFC, GDNF, PAM, PPM1K, PTEN, CDC27, GPD1L, PARD6A, TRIM32, RDH10, MMP15, NRP2, USP18, RECK, RAP1B, FOXA1, LAMC2, SERPINB5, NBN, ANXA1, HDAC8, ROCK1, CLU, INHBB, FGF8, IGFBP5, ARNT, MMP9, CCL5, MAPK14, KRAS, PA2G4, TRADD, INPP5F, NARS1, PTGS2, PIEZO1, HIF1AN, HDAC9, LTF, BID, HDAC2, TNFSF12, JUND, APOA5, ANLN, HSPA8, IFNGR1, CCND1, MEOX2

Column: mmc5.xlsx-TotalGO-Unnamed_28
Caption: Multimedia component 5
Genes (905): MMP24, CCN5, PIK3R3, PRKDC, EN2, SOCS4, MAP3K7, PLAT, TFAM, MSH6, CCNE1, CAV1, USP13, HIPK1, BTRC, RAN, TAF9B, IFNB1, LGR4, ERCC8, MCM8, HDAC6, COMMD1, HMOX1, STUB1, GPNMB, IKBKE, THBS1, PSMA3, JUNB, COL4A1, EEF2K, L1CAM, FGFR2, NR2E1, TAB2, CD44, MYADM, ALCAM, IDH1, SOCS1, ATXN1, LEFTY1, NCAM1, N4BP1, GMNN, HIF1AN, SKI, PPP1R13B, ANLN, PSMD10, DIMT1, PCNA, FSTL1, MMP7, KIF23, HDAC4, PAX8, JAG1, PPM1D, ITGB1, VHL, TIMP3, SIX2, ULK1, FLOT1, RAF1, BCL2L1, ADAM10, SOX9, ELAVL1, PKD1, HDAC1, PIK3R1, HMGB2, CRKL, GLI3, POLE3, TLR3, ITGA6, YWHAZ, BMP6, HOXA7, CDKN1A, WNT4, CLCN3, ABCG2, XRCC5, CDKN2A, RBFOX2, PLXNC1, RELA, KCNH2, PRKCE, MAPK8, QKI, BRAP, ACSL4, BCAR1, PRMT5, LRP6, MTSS1, GAPDH, AKT3, LDLR, LAMP1, USP18, MFN2, GREM1, PLS1, RAD23B, LOXL2, STAT5B, SMAD1, CAPRIN1, LLGL1, AKT2, IFNG, NKD1, CSF1, BCL2L10, UBE2N, TRAF2, PLK1, GRB2, FGFR3, DDIT4, PTTG1, PDIA3, LOXL4, HNRNPK, TTK, MIF, TGFB3, RAB11FIP2, CDH5, MYH9, SEMA4D, MAF, CASR, IGFBP2, DDAH1, CPT1A, CREB1, PTBP3, TCF3, DMD, LEF1, AXIN2, RAB23, VPS4B, ECM1, NASP, WEE1, NAA10, NAMPT, DEK, FOXO1, NTRK3, CD276, KIF26B, XBP1, FOXA1, GNAI3, CCNA1, NOX4, PIK3CB, TFEB, MAGI2, EDN1, ARL2, ITGA5, CYP7A1, SMO, RRAS2, TAP1, RHOA, TDG, MMP11, BCL11A, MALT1, HDAC9, GFRA3, RAB10, TRIM11, MMP2, HIF1A, DUSP2, HNRNPU, SRF, G3BP2, CCL20, KRAS, CPEB3, RAC1, LTF, NCKAP1, MEF2D, CDC25A, RAB5B, FBN2, ACTR2, DNAJB11, MMP14, DUSP1, FOXP1, IGF2, IL1B, CTBP1, NSD3, CEMIP, SH3PXD2A, SRSF1, PA2G4, STMN1, CCND1, PTPN9, MAP3K5, SPRED1, CARM1, DNMT1, CCR6, ABCA1, SDC4, ARPC5, PADI2, TACSTD2, RHOB, CASP3, STAT3, ATG5, CD68, SPARC, FKBP1B, NODAL, ASF1B, OLFM4, TIMP2, LDHB, TLR4, MTA2, MET, IL6R, NFKBIA, POLR1H, PIKFYVE, APAF1, ACTG1, BCL10, PDGFC, CCR1, IGF1R, FGG, MAP2K7, APOE, BTK, HDGF, ICAM1, DLL1, ABCB1, SMAD3, SLC1A2, CYP11B2, RORA, XIAP, PAK1, VMP1, ADCY6, RXRA, PRDM1, PRDX1, TPM1, PPARG, MAPK7, MMP15, ACTB, REG4, VEGFA, MUC1, ERBB4, IL6, BCL2L2, SYT1, RCOR1, TIAM1, GPS1, RBBP8, BMP2, CEBPB, HDAC2, SLC6A3, CDK6, PPIF, MAGEA2, CDKN1C, ROCK1, SFPQ, MTA1, NTRK2, PKD2, ZFP36, LAMTOR5, PGRMC1, CDK1, ITCH, NCOR2, JAK1, SUFU, YOD1, DLL4, NF1, DPYSL2, IFNAR1, JADE1, CCNT1, RPIA, NANOG, EIF4G1, RRAS, PTK2B, FADD, UBA7, DLC1, SMAD4, MEOX2, FBXW7, CHUK, SNAI1, NOS3, SYNCRIP, SOD1, DAXX, IKBKB, YAP1, PTX3, GRIA2, ALOX5, COXFA4, MYC, RIN2, CD226, SIRT2, SOCS6, SELE, IL11, VAV3, FHIT, ANXA2, FCGR2B, TP53BP2, HMGB1, KREMEN2, CARD11, FGF2, PKIA, TICAM1, NEO1, PTP4A3, HBP1, REV1, CCND2, PAX6, CAMK2G, COPS6, SREBF1, BMAL1, TCF21, MTOR, CHEK1, RORC, PAPPA, RHO, SPAG9, CTNND1, ITPR1, SMAD2, IFNGR1, RAPGEF2, BNIP3L, VCAN, RYR3, ATG7, IL18, CRIM1, KLK6, TNFRSF10B, EGR2, FSCN1, MRE11, APOB, GDNF, CXCL12, PRKCD, PROS1, IGF1, SALL4, METTL3, HES1, PDCD4, BCL2, SATB1, TERF1, SEC24D, ARIH2, PTGER4, MYCN, TREM2, PTCH1, NCSTN, RBL2, PIK3R2, GNAI1, BAX, ACVR1, TIMP1, PTEN, CAMK2D, PDCD10, NUMB, BNIP3, ZAP70, ENG, CDK4, TUSC2, PSMD9, PRDX3, XRCC2, WNK1, TRIB3, UBE2C, EPHA2, ALDH5A1, ULBP2, UBQLN1, VAC14, BIK, GATA3, SATB2, HLA-G, DVL1, IRF4, CD93, FOSL1, PAM, RUNX2, NAIP, HRAS, RUNX1, MTPN, NR5A2, BIRC7, KDM2B, PDE4B, RGS2, PATZ1, CAB39, NEDD4L, CPEB1, IL10, FGB, SNAI2, TP53, STAT5A, INPP5D, RAB14, FOXO4, EED, CDH1, PLOD3, SRC, IL12A, CCNB1, ATG4D, CACNB3, BIRC5, MAP4K3, ADAMTS9, MBD2, ARHGDIB, DKK1, TET1, RNF123, TF, CDKN1B, FRZB, SNAP25, NPC1, PRKCB, PCK1, ERBB3, EP300, ATP5F1B, BGLAP, CASP8, CCL1, SNCG, ARHGAP26, TGFA, RAD21, HNRNPA3, PIK3CA, KIT, TNF, MAP2K3, HNRNPD, CXCL8, GSR, MDM4, CCNG1, MAPK3, SMN1, ABL1, PIEZO1, SIRT1, PCGF2, WT1, SERPINB9, FOXE1, NBN, PER1, ESR2, DAB2, IGFBP3, CCNA2, PTP4A1, CCL7, NFKB1, CYP19A1, NR3C1, TNFAIP3, EYA1, IL4, APC, IGFBP5, CTNNB1, KCNH1, GLI1, TOPORS, PRKACB, MITF, COL1A1, CLDN1, NR1H3, H2AX, TAB3, TOMM20, CDH2, PCBP1, GATA6, TRAF6, PTPN1, HSPA8, TERT, RASA1, TXNIP, YY1, FZD5, FZD7, ITGB3, ZEB2, CDC42, APOC3, WASF3, SRGAP2, RAB27A, TSG101, SMAD7, MEN1, MEF2C, TAX1BP1, MICA, MECP2, TNFSF10, JUN, SPHK1, HNF4A, ANAPC1, P4HB, SCARB1, SERPINI1, BCL2L11, CDC34, CDC14A, NEDD9, FGFRL1, TLR2, ESR1, RB1, ADCY9, CD40, PTPN2, TBXT, GNAI2, AURKB, MXD1, HOXA5, JAK2, SHANK2, PARD6A, YBX1, TWIST1, PDGFB, MAD2L1, PTGS2, ADAMTS6, ARID1A, GADD45A, RASGRP1, PIK3CG, GPD1L, CDK16, MTTP, TBK1, ADAM9, ILK, NLRC5, IRAK1, HOXB7, SMARCC1, CCDC88A, GCM1, TGFBR1, POR, VDAC1, FASLG, IQGAP1, SHC1, JAK3, ABCC2, APP, BTG2, PTPRO, TET2, TAB1, ANXA1, COL5A1, GSK3B, NRAS, BUB1, SIRT6, PDGFRB, PRKG1, PDGFRA, TGFB1, BMPR2, NR3C2, FGF8, CDKN2C, CCL2, CXCR2, PXDN, EGFR, ACVR1C, HTR1B, PAK2, SLC2A4, ICOSLG, ID1, ZIC3, TGFB2, TNFSF12, PTPRF, HAS2, BMP7, STK11, CYLD, SMURF1, EFNA3, PPP1CC, SFRP2, AGO2, RAP2A, INPP4B, UBE2A, GPD1, UBR5, FOXG1, TRIM32, FOS, SPI1, CBR4, PIAS1, PDGFA, PLAU, MARF1, EGF, RAB5A, RPS6KB1, POU4F2, RASSF1, CCL22, UCP2, NDST1, SYK, P2RX5, NOTCH1, ANGPTL4, HUWE1, CDX2, RASAL2, RAB1B, SERPINE1, EEF1A2, ATF4, KDR, KLB, TCF7, RET, COL5A2, TFPI, SFRP1, SOD2, MEF2A, BRCA1, IL33R, MYH2, SLC6A4, RUNX3, LGALS1, LHCGR, GNA13, MAZ, CACNB2, MSH2, SMC1A, IRF1, SOX4, GPC3, RNASEL, TGFBI, MZF1, RHEB, CDC27, AGO1, ARPC3, PDHA1, MDM2, FAS, SPP1, AMOT, RPTOR, ZFPM2, TRIM71, ID2, ERBB2, TCF7L1, ERCC2, CENPF, CCNT2, PRKAA1, MAPK1, RAP1B, GRM7, CDKN2B, SDCBP, VCL, TP63, ADAR, MEIS1, ETS2, WNT1, BRCA2, HMGCR, TYMS, KDM3A, CAPNS1, CCN2, NR4A3, BDNF, CHGA, ANK2, AXL, FZD6, ANK3, LIF, SMAD5, MCAM, ARNT, INHBB, CCL5, E2F2, CSF1R, GNG13, WNT3A, STOML2, KLF11, FGFR1, DNMT3A, NOTCH2, MAPK9, PIK3CD, LIMK1, SH3GL2, TNFAIP1, APOA5, GSTP1, TRAF3, RAX, PROX1, DOCK7, AMFR, MPRIP, COTL1, MLH1, IRS1, TBPL1, NTN4, FOXM1, NOTCH3, TGFBR2, STAT1, FOXC1, MSH3, CLTC, SNCA, IRS2, MAFB, MMP9, BMPR1A, WNT7A, SPRY2, CTHRC1, AR, KLF4, LGALS9, PMEPA1, IFI27, SKP2, LRP1, CASP7, AGO4, CBX7, KLHL20, TRADD, KLF2, PPARGC1A, DERL1, SP1, PBX1, CACNA1C, COL3A1, ING4, IRF7, ING1, TFRC, PICALM, PRKD1, CORO1A, PHC2, CNR1, SSX2IP, CDK2, PPP2R2A, TACC3, NCOA1, FMR1, MCM2, CTCF, AKT1, ATM, CD274, CHD9, BCL6, NOD2, STK4, NFKBIB, IMPA1, ZEB1, NMI, PIK3C2A, ROS1, TCF4, DICER1, EPAS1, MAPK14, EIF4E, SAPCD2, FBXO31, CXCL10, FXN, SAP30L, PTK2, REST, ARID2, MAP2K1, PTPN11, GJA1, TSPYL2, GABARAPL1, PIK3C2B, BRD7, CCN1, KIDINS220, DOCK1, NET1, RAB13, PIM1, S100A9, PRKCZ, VAMP2, S100B, CYP2J2, PPP1R10, CLU, CXCL2

Column: mmc5.xlsx-TotalGO-Unnamed_29
Caption: Multimedia component 5
Genes (917): NDRG2, ADAM10, SFRP1, SFRP4, KLF4, TP63, ABCB11, RGS2, CBR4, SIX2, PROS1, TPM1, MAPK1, BTRC, NMI, APC, MMP7, ID1, DOCK4, TNFAIP3, NOTCH3, CASP8, PRKAA1, MAP2K7, MEOX2, EED, CDC7, SYK, CD93, PTK2, TOPORS, PALS1, FZD7, FOSL1, MYH9, GATA3, CTBP1, CDX2, NTRK3, JAG1, PTEN, SDC1, SERPINI1, NRAS, YY1, RAB14, RNF123, ITGB8, SNCA, CD151, RBBP4, TGM2, COTL1, TNFSF11, CADM1, FASN, PRKCE, ROBO1, SDC4, FZD6, RASGRP1, RASSF2, PAM, IMPDH2, DNMT1, YWHAG, RAPGEF2, CPEB1, PSAP, TOMM20, NOTCH1, APOE, PTK2B, HSF2, ERN1, AKT3, GLI1, EHD2, NR4A2, TTK, HDAC1, NEFL, IL18, ITCH, RHOB, TNIP2, HSD17B1, GLI3, PALD1, VPS35L, EPHA2, ARIH2, JAK2, ESR1, BMP1, ABL1, NET1, APOA5, TFPI2, TRIM24, P2RX5, RORA, GATA6, IGF1R, TIMP1, SCO2, DAB2, PTP4A1, TET3, STAT5A, DLL1, SLC1A1, AKT2, DKK1, RUNX3, SERPINE1, HOXA1, FBXO11, BRCA2, PIK3C2A, EYA1, PDGFRB, CPD, SLC6A4, APOB, EGLN3, POU4F2, FOXO3, IRS2, HDAC4, MYB, RAD51, TBXT, SNAI2, AKT1, MASTL, NCOA1, FOXA1, ARHGAP12, TUSC2, AGO4, DYRK2, WNT1, KLF2, SFRP2, SGPL1, CCNT2, TRAF4, P4HB, SMO, SYCP1, NLN, CTNNB1, DRD1, GSTP1, LIF, E2F1, PIM1, CDKN2A, MTDH, IFNB1, UBE2A, PRKAR1A, JADE1, SMARCA4, NTRK2, TACC3, RAF1, MIF, ECM1, CDKN1B, DVL1, FEN1, BMP2, SPAG9, CAMK2G, MSH2, ANK3, HRAS, IFNG, RPL11, ERBB3, DMD, OXTR, XPA, USP18, NOS3, CDC14A, ESRRA, HDAC6, EIF2S1, TRIM11, CDC34, UBE2I, PPP1CC, CASR, BBC3, SMARCD1, XBP1, MAPK14, GNA13, PDGFA, DOCK5, MAP3K5, CRKL, NFKBIB, RET, NTF3, PRKCD, SPI1, TGFB1, SPIN1, MGMT, CTCF, LRP6, BAMBI, RBBP8, BIRC5, KMT5A, RPS6KA4, SPP1, PHC2, HELLS, TNF, INHBB, TGFB3, PTGS2, PIK3CD, IKBKB, MMP11, PRDX1, PPARA, PRKG1, ABCC2, STAT3, HNRNPU, SP1, TP73, RND3, TSHZ3, STIM1, COL3A1, HMOX1, AGTR1, FZD5, TLR2, HIF1A, DOCK1, ATG2B, COL1A2, PTCH1, RNASEL, ERCC8, RAB18, DHX40, RAB10, PSME3, SLC2A1, SEMA4D, MAPK8, E2F2, RICTOR, TNFAIP1, CHUK, TFAP2A, ANAPC1, EEF2K, SMURF1, APP, KLB, PRKCZ, RAB5B, GPD1L, BMP6, SRF, STAT1, ILK, PRKAB1, BMP7, CEACAM6, PRPS1, NFKBIA, PKD1, GJA1, WWC1, HPGD, TAB3, IQGAP1, HOXA5, GPD1, CARM1, PLXNB1, CPEB4, FKBP1B, PURA, KIT, PRKD1, RARB, ATP5F1B, SNAP25, RPS7, TF, CCR6, CDH2, TSPAN1, DHFR, TNFRSF12A, GRM7, SPRY1, PSMD10, ROCK1, INPP5J, BMAL1, THBS1, BIK, SNAI1, NCOA3, SPHK1, PPM1D, NOD2, MEIS1, PIAS1, RPS6KB1, RB1, NLRC5, CARD11, ACTB, APOC3, USF2, E2F3, BAX, RAB5A, SETDB1, SETD2, CCN2, DIRAS3, DICER1, HDAC9, MAD2L1, RAP2A, CTNNBIP1, HMGB1, UBA7, IL33R, TFPI, FGFRL1, MEF2A, HTR2C, BCL6, VAMP2, SOCS6, RAC1, FGF8, CARHSP1, KIF23, NEDD4L, CDH1, MAPK7, SLC2A4, VIM, MEF2D, ATG16L1, CD68, SHC1, HBP1, ZNF217, QKI, STAT5B, TYMS, ATG7, CAV1, GPC3, CLU, CDK4, NCAM1, PBX1, MARF1, ARHGEF2, VAV3, PLAT, ARL2, MAF, TNFSF12, RYR3, CPEB3, L1CAM, GRB10, BCL2L2, PRDX3, RELA, KCNH1, NR1H4, HNRNPA1, NR1I2, KSR1, BUB1, CCN1, BDNF, SOCS1, TRAF6, PPM1A, SLC6A3, FGFR1, MUC1, ESR2, CDK16, CCND3, LIMK1, YWHAZ, IRF2, FGFR2, EP300, POSTN, DUSP10, XRCC5, PRMT5, DAXX, NRP2, DNMT3B, MAFB, TLR3, NUMB, WNT7A, TAB1, ZEB1, SOX2, CDK1, TLR4, ADRB1, WT1, XIAP, G6PC1, HOXB8, SEL1L, ACTG1, WNT4, COL4A1, ULK1, LIN28A, NCKAP1, STAT6, ETS1, S1PR1, FSTL1, SATB1, ANKH, COL5A2, MTSS1, ITGA5, MAPK9, ARPC5, TICAM1, SDCBP, TGFBR2, CXCR4, GREM1, TNKS2, DET1, EIF4G1, SLC11A2, STC2, ZNRF3, CNR1, ARID4B, PIK3R3, RCAN1, CCNG1, ELAVL1, TLR7, EEF1A2, TICAM2, BCL2, MZF1, SIRT1, PITX1, ELMO2, CDKN2B, MMP9, PTPN1, CACNB2, RUNX2, NCOR1, S100B, CA2, ITGB1, ARL6IP5, HMGA2, CCL2, BTG1, TSG101, UBE2N, PLK1, CENPF, CCL1, ID2, CCND1, TP53, HMGA1, CLDN1, IL1B, TBK1, SMN1, TNFRSF11A, XRCC2, ANXA2, SUFU, BAG1, TNFSF13, FAS, CDK6, AGPAT2, COL1A1, IL12A, ACTR2, SMAD5, SOX9, IGFBP2, HMGCR, SERPINB5, PIK3R2, DDAH1, MYC, PPIF, PPP2R1B, PKIA, SERPINH1, ARL5A, PDCD10, MBD2, PRKACB, MAPK3, MEN1, NR1H3, SMAD3, PRKCH, PRKDC, CD274, CEMIP, SOCS4, SMARCC1, CBX7, IGFBP5, IL10, NFKB1, PLXNC1, SCARB1, HNF4A, ADAMTS9, MDM4, FASLG, FLOT1, SMAD1, MAP2K3, DNMT3A, STUB1, PIK3CA, CARD10, ANXA1, CSF1, NPAT, MAZ, PKNOX1, H2AX, CUL2, ERBB2, MSH6, GABARAPL1, PTPN11, HNRNPD, BID, ICAM1, HK2, TRIB3, GRIA2, RNF2, NF1, ATR, BCL2L1, RAP1B, PTPN9, FOS, SOCS3, IGFBP3, LEFTY2, NASP, NCAN, CASP3, PAK4, PIKFYVE, PCGF2, HSPA8, LHCGR, JUND, BIRC7, MALT1, AXIN2, CYP2C8, HTR1B, ACVR1, EDN1, JCHAIN, EIF2S3, SMAD4, TERT, SLIT3, AGO2, PAK2, CD276, ATG5, LGR4, CCL22, FZD3, ATF4, HECW2, STK11, MYD88, ARHGAP26, MAPK13, BCAR1, NOTCH2, HMGXB4, TAF10, TCF7L1, SPARC, TERF1, PSMD9, COPS6, GOLT1B, FOXJ3, JAK1, PKN2, ACVR1C, PKD2, MAP3K7, SLC26A3, PAK1, PDGFRA, ADAM9, SH2B1, PTPRD, RAD50, MYLK, PEBP1, CRIM1, JUN, DUSP2, MYL9, UCP2, GCM1, TWIST1, HDAC2, CCNE1, PGR, SREBF1, BECN1, BMPR1A, JUNB, PIK3R1, CXCL8, ITGA6, LDLR, MEF2C, TNFSF10, NSD3, IL6, RCOR1, NODAL, NPNT, SKP2, AMFR, IL6R, TRIM8, DLC1, VAC14, CDKN1A, DYRK1A, ABCA1, BRCA1, CDC42, CBLB, CCND2, IFNGR1, HNRNPK, MTOR, MMP3, SELE, PAX6, IGF1, GCFC2, PIK3CB, ATG12, TCF7, FGF2, NR5A2, EZH2, ONECUT2, RBL2, SET, FOXO4, FGB, PTPN2, CYP7A1, MFN2, PER1, SDHD, FGG, ENG, CD226, DPYD, WNT3A, NOX4, KLHL20, IL11, RXRA, MLH1, CORO1A, HES1, PLAUR, TRAF2, PTPRO, CAMK2D, MAGEA3, ABL2, LAMC1, CDH5, MYH2, SRGAP2, TNFRSF10B, FGFR3, PSIP1, BCL10, LRP1, GNAI1, MAP2K1, SEC24D, TWF1, UBR5, SERPINB9, RDX, CHEK1, CSF1R, RHO, MAGI2, KRAS, GNAI3, MAP3K10, RAB12, ERBB4, MMP2, MTUS1, POMC, ABCG2, TRIM71, COL4A2, SRC, CDK2, LTF, SOX4, ARPC3, MSMO1, IL12RB2, CAPN6, LOXL2, STX1A, TIMP2, CYP7B1, CPT1A, PAX8, PCK1, KIF1B, S100A8, ITPR1, WASF3, VPS18, HPSE, POR, LEF1, IFNAR1, DUSP1, DKK2, SRSF1, LGALS9, LOX, SOCS2, CCNB1, GAS1, EGF, MRE11, RHEB, INPP5F, LGALS1, FOXO1, MDM2, RDH10, CXCR2, COMMD1, SYNCRIP, ARID1A, RHOA, SYT1, TCF12, PLAU, VPS4B, RAB13, PDGFB, GSK3B, PPP2R5E, SUZ12, PDIA3, PPARG, CACNA1C, VEGFA, RBL1, INPP5D, DTL, PPARGC1A, HSPA1B, AXL, PDCD4, SKI, CEBPB, PROX1, GRB2, FKBP5, FHIT, FGA, IRF7, DAPK2, SIRT2, ATG4D, CDKN2C, UBE2C, MYO10, TCF3, FUT8, IRS1, FLOT2, BNIP3, MET, CREB1, FMR1, ERCC2, NDST1, EPAS1, CHD4, PTP4A3, GADD45A, FBN1, SMAD7, BASP1, MMP14, ATG9A, NANOG, HSPG2, GNAI2, VDAC1, MTA1, NR0B1, CDC25A, KIDINS220, FADD, CAB39, PICALM, YAP1, NR4A3, CXCL10, RRAS, MECP2, DDR1, GAPDH, NFYC, EGLN1, EGFR, FSCN1, GMNN, CD24, TRIM32, BSG, TGFB2, REL, KCNH2, SALL4, CERS2, FOXP3, KDR, NKX3-1, IL4, FCGR2B, CYP11B2, HDAC8, ATM, STK4, COL5A1, CBL, PRDM1, ZFPM2, FBXW7, BMPR1B, IL13, RECK, CCL5, ROS1, SOD1, MORC3, RAD21, DERL1, FAF1, CALCR, PRKCB, TGFBR1, RPTOR, MLEC, NR3C1, PSMA3, TET1, LLGL1, CD40
